Gene lists read by software from the paper's tables and supplementary files (Rummagene). Names were converted to human gene symbols, whatever the organism studied; row order is not kept.

Genes (16): SOX5, RANBP17, CNTNAP5, SLIT2, CTNNA2, CADPS2, ENPP2, FBN2, DOCK8, SYNRG, PDE10A, CTNNA3, FOXP2, MAMDC2, PRKN, MRPL13
Column: 12864_2015_1685_MOESM2_ESM.xlsx-Sheet1-Unnamed_14

Genes (6): MYLK, NOD1, PRMT8, TTC28, LINGO1, RIPOR2
Column: 12864_2015_Article_1685.nxml--Gene
Caption: Inserts produced by L**1**  ‘Elements’ in the reference genome that mobile element inserts align tononePRMT8TTC28MYLKFAM65BNOD1LINGO1

Genes (1053): FSTL4, KIAA0319, COL25A1, LONP1, RFTN2, FBN3, CNTNAP2, SCN9A, SDK1, EPHB6, UNC79, MAP4K4, JAK1, EPSTI1, DDR2, GBE1, C14orf39, VWC2L, HLCS, ELMO1, PEX14, EPB41L2, DYNC1I2, LAMA1, IQSEC2, RIT2, THBS4, VCAN, ITIH5, TGM6, SLCO4C1, DAPK1, NOTCH2, CSMD2, PEX5L, RBBP8, PRKD1, ADAMTS3, PKNOX2, PXDNL, REDIC1, KMO, CWH43, CCDC7, LRRC63, TMLHE, JPH1, EYA2, SGCE, AGFG2, MAP3K7CL, KLHL3, PDLIM5, KCNH8, CCDC196, EDA, ANAPC10, JUP, CDC5L, CCBE1, C8orf34, RASSF4, DLG3, MLIP, AFG2A, SLC13A1, TBC1D20, CTDSPL, RSRC1, GRID2, XRCC4, ZEB1, COL4A5, ADGB, GABRG1, CDK6, PSG6, DLGAP2, SLC35F1, ST3GAL3, ZNF70, CNTN4, S100A8, ZFHX3, ECT2L, ZDHHC21, GLOD5, ATP2B1, GCNT1, SLC24A3, KAT6B, DDHD1, LDHB, PTGER3, KCNJ3, GREB1, HIBADH, HBS1L, DYNC2H1, ANKRD30A, ESRRG, EPB41L3, VWA3B, IGSF11, MYO5A, UVRAG, GINS1, DPP6, FERMT2, NAT1, ELMOD1, ARHGAP20, SLC17A6, GABBR1, ENPEP, SORBS2, OCA2, FRMD4A, DSE, KLHL1, ATRNL1, ALK, PLSCR4, SPRR2B, SLC27A6, VSNL1, DCLRE1A, MON1B, ADAT1, CDK13, RELN, RIMS1, BMPR1B, EVC, ZC3H12C, GNL2, GHR, COL11A1, F11, GABRG2, SCFD1, GNGT1, GRID1, CHST9, PRKN, PDE4B, SLC25A13, RNF150, GRM8, SLC39A11, TTC28, ELAVL4, PALM2AKAP2, LRP1B, MALRD1, IAPP, AUTS2, TBC1D5, RYR2, TMEM132D, CAMTA1, CNTN6, AMPH, BICD1, NEBL, CD53, AGBL4, MROH2B, DRC8, OSBPL8, LHFPL3, BMPER, STAT3, SLC17A1, MCTP1, SEC24B, NTRK3, NOX4, RNF180, SEMA6D, ABI1, FMN2, IMMT, DCDC1, PRMT8, EBF1, EPHA5, RGS6, ACSBG2, IKZF3, STPG2, ARHGAP18, TRPS1, PDE1C, CORO2B, TSNARE1, HDHD2, ABCA13, SEZ6L, SCN1A, CYLC2, DPH6, GPHN, RUNDC3B, ROR2, DENND6B, RP1, UTRN, GRIK2, CCR3, ADAM23, SETBP1, TMEM117, COL6A5, GUCY1A2, NCKAP1L, EPM2A, AGAP1, CFAP61, ST6GAL2, TRPC7, NAV2, UNC13C, OSBP2, GINS3, NEK10, GRIA1, CPQ, SPTA1, SGCD, RPS6KA2, ZNF790, ORC4, ANKRD17, LIPF, SLCO1B1, L3MBTL4, CNBD1, KIF21B, NBEA, SCAI, TBCK, JHY, ZNF462, ANXA4, KSR2, MYO16, PTGFR, GALC, NCKAP1, PDE4D, RUNX2, PHACTR3, APLF, SLCO6A1, CLIC2, NIPBL, FLG, DNAH7, STARD3NL, TTC27, DCC, WWOX, LRRC4C, ZNF277, NRP2, PKIB, KIFAP3, SPATA17, ADGRB3, MAGT1, NEK11, SPAG16, HDLBP, C12orf76, MGAT5, TUSC3, P3H4, CCSER1, LRRTM4, TMTC1, RNF217, CCDC59, CTNNA3, CACNB2, GABRB3, ZNF724, CCDC85A, RASGRF2, CFH, SVEP1, UGT2B4, PRKCE, NPSR1, C1orf56, CTNND2, RORA, EGFLAM, KHDRBS2, PIK3C2B, LDB2, PRKG1, SAV1, MYLK, ELK1, CCDC178, ANKIB1, ZNF804B, PPP1R9A, KDM5B, CA10, RETREG1, PIK3CB, ADARB2, FCHO2, MAN2A1, RFX7, PLEKHB2, SLCO3A1, MCM9, SMC3, PTPRQ, RBFOX2, PIK3C3, CPNE4, CLEC3B, SMC5, RBM45, LTBP1, CREB5, DOCK3, ZPBP, MPZL1, KRIT1, RTTN, NFIA, CES5A, DEUP1, RFTN1, IFT80, XKR6, HESX1, LRRC8C, TRDN, FNDC3B, MSR1, HIVEP3, NYAP2, CALN1, NCAM1, BNC2, MGST1, VAV3, WDPCP, CIROZ, REG1A, NKAIN3, NEXN, NPAS3, ERBB2, SERPINB3, SLC4A10, SV2B, CACNA1B, RALYL, MAGI2, PTPRO, ADAMTS12, MATN2, NALF1, DOCK10, KAT2B, PCNX2, KCNMB2, PADI2, PACRG, COL23A1, NR0B1, AFF3, ZNF227, SYNE1, TMEM74, KANK4, COL4A1, AKAP12, TRPM8, DLG2, TMC1, PRDM14, ADGRL2, CGNL1, DLGAP1, SLC26A7, SAMD3, SCHIP1, DGKI, IFRD1, LAMA3, DIAPH2, CMTM1, SLC9A9, RAPGEF4, SGCZ, EML5, PGR, SNX30, PCDHGC3, FOXO1, GUCA1C, ADK, OPRM1, ZSWIM2, DST, ADGRG4, TMX3, AHR, MS4A6E, SUPT3H, C1orf87, CDH2, ZNF486, DNAH14, BAMBI, POLR1A, HIPK2, FCGBP, VEPH1, ADCY2, NECAP1, CBLN2, PPFIA2, PCSK6, IQCJ-SCHIP1, MBD5, GLI3, COL14A1, NRXN1, XKR3, HEPHL1, ITGA4, ADAM22, STMN2, NT5C2, TMEM164, BPGM, SLC10A7, NKAIN2, PCDH7, SGPP2, PAK3, ANKRD6, ASIC5, EDIL3, TENM2, PPIA, EIF2B3, NPNT, RIPOR3, COL19A1, KIF26B, SLC44A5, OPA1, CNKSR2, WDR49, MCTP2, MACF1, THSD7B, TMPRSS11D, NAALADL2, NOL4, EPHB1, SLC30A8, ATG7, ATP8B4, VRK1, TYW1B, HHIP, GMCL1, NTRK2, CADM2, TRPM3, NCKAP5, RBMS3, PPP1R3A, LRRC40, CBLB, ABCA12, MAP3K9, SMYD3, LINGO2, XKR9, PRB1, NELL1, KIF6, MVB12B, VIPR2, ZNF257, MACROD2, AFF2, ADGRL4, CACNA2D1, ADAMTS17, NEGR1, KCNK2, AK5, PARD3, FOXN2, SEL1L2, FOXP2, CDH12, CNTNAP4, FAT3, KCNB2, NUP107, ATP6V0D2, NRG3, ADCY8, MMRN1, SNTG1, HMGCLL1, SPNS3, ZNF536, HOPX, MAST4, LRBA, TIAM1, CFAP161, SORCS1, PCLO, SERPINA5, GUCY1B1, FGF2, UGT3A2, IL1RAPL2, UCHL1, CYP2J2, PTPRM, TPH2, CTNNA2, NR5A2, MTMR8, TAS2R14, ABI3BP, CSMD1, ZNF875, RGS7, HECW2, OPCML, RPS6KC1, CNTD1, DDIAS, EHBP1, CALD1, PIGU, CUBN, FUT9, XKR4, BCAS3, GRIK3, ASXL3, FBXL17, KLHL4, USH2A, GMDS, ZNF521, GRIK4, PLCB1, RANBP17, SNAP91, MBNL3, SND1, KAZN, DGKH, ABCB1, NEDD4, DGKB, ZNF385B, NPFFR2, ANKS1B, SUMF1, GLRA3, ST3GAL6, WSCD1, ZPLD1, STXBP4, MDFIC, PPP1R16A, RFX4, MTFR1, VPS13B, BNIP3L, GPM6A, CHSY3, MGAM, FAM133B, MAML3, AGBL1, FLI1, AMMECR1, TMTC2, TMEFF2, ARB2A, ANKFN1, AKR1E2, IL1RAPL1, HMCN1, PPM1B, PCDH17, CCDC152, ASB3, ST8SIA1, GPC6, CPA3, KCTD16, NTM, PHLDB2, CRB1, LPAR6, ITGAM, ADAMTS6, DPF1, PLXDC2, CACNA1C, ST6GALNAC3, GIPC2, PXN, SLC17A8, IGSF5, NEUROD6, KIAA1217, FRMPD4, RGS5, LPIN1, ASTN2, CDH26, LRIG2, PDSS2, HS3ST5, HS6ST3, TYR, ZNF695, PCDH11X, STARD13, METTL25, MCUB, DNER, ATP11B, GPC5, SCN7A, AADAT, SOSTDC1, OXR1, UPK3B, EMB, ACAP2, KLHL10, USP8, ZDHHC14, PLG, SGO1, ZNF713, ASPM, ITPK1, PTCHD4, ACSM4, TTC7A, RIMS2, RFC1, MPPED2, CALCR, SPTLC3, TENT5D, ERBB4, RNF169, MTDH, TPK1, BDNF, OSTN, IL12A, ACOT7, HS3ST4, BFSP2, HSD17B12, ZNF674, FREM3, KCNQ5, NBAS, IGDCC3, RXFP2, CCDC102B, USP25, EYA1, TBX18, VEGFC, COL24A1, TBX22, RYR3, INTS4, RGS21, ZMAT4, TTBK2, CDH18, SPOCK1, PIN4, YES1, OTULIN, INSC, KCNU1, OSGIN2, A1CF, SHTN1, MTMR2, SCG5, LUZP2, FGF7, GRB10, CHN2, CPOX, SRI, C1QTNF7, MNDA, ADAM12, ZNF804A, CD109, BCL2, FGF12, RARB, TRPC6, GAS7, FHOD3, STC2, KCTD8, PCDH15, RAD54L2, SLF1, ZC3H7B, RBFOX1, TMEM132C, ARID4B, SPTLC2, KCNH1, ADAMTS20, KLF12, SYT9, FAM13C, RBM6, RANBP9, PCSK2, PARD3B, GRM5, MDGA2, FTO, SHISA9, SMARCA2, COL4A6, CLIC5, RUNX1T1, ELAPOR2, SOX5, WDR27, SLIT2, SLC35F4, CATSPERD, HCN1, HHAT, LPCAT2, MME, PEX1, SH3GL3, SAMTOR, SYNRG, PTH2R, GPC3, ACTR3B, CNTNAP5, PHACTR4, KCNN2, TRIM60, SEMA3D, PDE10A, PHF14, MAGI1, ARHGAP15, APIP, KCNIP4, GRM7, PTPRT, CDYL2, RAB31, SLC25A48, CCDC149, SUGCT, SLC38A10, MAN1C1, MROH8, CPO, ST6GALNAC5, ZNF254, GABRB1, TCF4, SFMBT2, ROBO1, SLC5A8, CFAP210, PID1, NSG2, PLS1, PREX2, COPB1, SLC25A40, CPEB3, SLC2A13, LRIG1, ELAVL2, TMEFF1, CSMD3, ERICH6B, CDH6, ROBO2, GALNT17, VPS50, LRRC7, C1QTNF3, SLC35D4, ADAM18, ESR1, TRIM59, DOCK8, IMMP2L, HEPACAM2, SGIP1, CACNA2D3, NALCN, KIF16B, SORCS3, MYO18B, CAMK4, LARGE1, DIS3, HADH, TDO2, ERC2, HS2ST1, PDGFD, UGGT2, POLR3B, DACT2, ST18, CDC42BPA, DAB1, EPHA6, CDK12, DOCK2, STXBP5L, CFAP53, CPED1, LIN7A, INTU, TRMT9B, NDST4, R3HDM1, COL12A1, ALMS1, FSHR, CASD1, PMS1, EPS15, MMP16, COL8A1, RBP2, C12orf42, LRMDA, DCLK1, FAM234B, PTPRK, SAMD9, ZNF385D, PPARA, SLC25A21, TMEM132B, NLGN1, HECW1, CYB5D2, MROH9, ASAP1, HDX, HPGDS, BRINP3, ZAN, TMEM126A, ZNF407, ZDHHC13, PRR16, TMC2, SHANK1, APOB, RADX, MAP2K6, PCYT1B, LRRIQ3, TAFA1, SMOC2, COL22A1, HERC1, CHD1L, PKHD1L1, AGMO, KRT23, MCC, MOB3B, CDH13, UNC5D, CYP7B1, ARMH4, MCCC2, TMEM108, GRM1, PRKCB, DPP10, EYS, PRR4, MCMBP, NLGN4X, SGPL1, PLEKHA5, TTC39A, PKHD1, CCDC38, PTPRD, BMERB1, PDAP1, KCNT2, TNS3, LILRB1, THSD7A, LSAMP, IMPG1, PRRX1, BOLL, IDO2, PHLDB1, PSD3, PMS2, ADAMTSL3, KCND2, FGF14, HPSE2, GNPDA2, TG, FHIT, CEP128, FBXL7, SLC8A1, YEATS2, MSMO1, RANBP2, GALNTL6, CAP2, MGAT4C, GATA3, IFT43, PDE6C, SLCO1A2, ASTN1, ALKBH8, ZFPM2, CCDC14, INPP5F, TUT4, SHANK2, RAB28, PTPRG, SNX7, LRFN5, TRPC4, PAPPA, DCHS2, POU6F2, OTOGL, CD1A, SCN10A, SPON1, CLEC2D, NLGN4Y, EPHA7, NIBAN1, CACUL1, TMEM53, MKX, PLCB4, AHNAK2, MAGEC3, CFAP299, SASS6, SEMA5A, GPRC6A, SATB2, PCDHAC1, CHCHD3, RASSF8, UNC5C, EDA2R, GRIA4, MMP26, TENM1, FBN2, ZBBX, NRXN3, HEATR4, KIAA0319L, CADM1, FSTL5, SDC2, NTNG1, KIRREL3, WDR64, MEGF11, RALGAPA2, FGF13, EXOC4, QTMAN, KALRN, CLSTN2, SNTG2, ARFGEF2, CNTN5, DMD, PIEZO2, NRCAM, BTC, MBNL1, MID1, PDE7B, EPHA3, PLAC1, ANGPT1, CCDC171, CEP112, DACH2, CFAP206, TOX, TMCO1, PRKCH, NRG1, BICC1, PCDH9, TOGARAM1, BCHE, HDAC9, ATP10D, PPP2R2B, CFAP54, INHBA
Column: 12864_2015_1685_MOESM3_ESM.xlsx-candidateInsertsPolyASearchFX-Unnamed_6

Paper: PMC4498532
